Gene lists read by software from the paper's tables and supplementary files (Rummagene). Names were converted to human gene symbols, whatever the organism studied; row order is not kept.

Genes (5): CDSN, ERMAP, XYLT2, SI, PACC1
Column: fpsyg-16-1701055.nxml-Table_2-Latent_Variable

Paper: PMC12847292
